Paper: PMC12852833
Source: Rummagene, which extracts columns of genes from supplementary tables. Genes are given as human symbols even where the study used another organism, and not in the table's order.

Column: 41598_2025_Article_34025.nxml-Table_4-Function; 41598_2025_Article_34025.nxml-Table_5-Function
Genes (8): F8, ATP5PF, F7, F9, F5, F2, F3, F10
